Source: Rummagene, which extracts columns of genes from supplementary tables. Genes are given as human symbols even where the study used another organism, and not in the table's order.

Genes (85): ACTA2, AGT, AKT1, BCL2, BMP7, CAV1, CCL11, CCL2, CCL3, CCN2, CCR2, CEBPB, COL1A2, COL3A1, CXCR4, DCN, EDN1, EGF, ENG, FASLG, GAPDH, GREM1, HGF, IFNG, IL10, IL13, IL13RA2, IL1A, IL1B, IL4, IL5, ILK, INHBE, ITGA1, ITGA2, ITGA3, ITGAV, ITGB1, ITGB3, ITGB5, ITGB6, ITGB8, JUN, LOX, LTBP1, MMP1, MMP13, MMP14, MMP2, MMP3, MMP8, MMP9, MYC, NFKB1, PDGFA, PDGFB, PLAT, PLAU, PLG, SERPINA1, SERPINE1, SERPINH1, SMAD2, SMAD3, SMAD4, SMAD6, SMAD7, SNAI1, SP1, STAT1, STAT6, TGFB1, TGFB2, TGFB3, TGFBR1, TGFBR2, TGIF1, THBS1, THBS2, TIMP1, TIMP2, TIMP3, TIMP4, TNF, VEGFA
Column: 12891_2018_2260_MOESM4_ESM.xls-Table_S1-Unnamed_1; 12891_2018_2260_MOESM4_ESM.xls-Table_S3-Unnamed_1; 12891_2018_2260_MOESM3_ESM.xls-Table_S1-Unnamed_1; 12891_2018_2260_MOESM3_ESM.xls-Table_S3-Unnamed_1; 12891_2018_2260_MOESM2_ESM.xls-Table_S1-Unnamed_1; and 3 more
Caption: genes in the Human Fibrosis array were upregulated, e.g., tissue inhibitors of metalloproteinase (TIMP) **4**  Table S4. Gene fold changes of the CTS group with TA treatment compared to the CTS group without TA treatment in Cell Motility Array. (XLS 84 kb)

Genes (85): ACTN1, ACTN3, ACTN4, ACTR2, ACTR3, AKT1, ARF6, ARHGDIA, ARHGEF7, BAIAP2, BCAR1, CAPN1, CAPN2, CAV1, CDC42, CFL1, CRK, CSF1, CTTN, DIAPH1, DPP4, EGF, EGFR, ENAH, EZR, FAP, FGF2, HGF, IGF1, IGF1R, ILK, ITGA4, ITGB1, ITGB2, ITGB3, LIMK1, MAPK1, MET, MMP14, MMP2, MMP9, MSN, MYH10, MYH9, MYL9, MYLK, PAK1, PAK4, PFN1, PIK3CA, PLAUR, PLCG1, PLD1, PRKCA, PTEN, PTK2, PTK2B, PTPN1, PXN, RAC1, RAC2, RASA1, RDX, RHO, RHOA, RHOB, RHOC, RND3, ROCK1, RPLP0, SH3PXD2A, SRC, STAT3, SVIL, TGFB1, TIMP2, TLN1, VASP, VCL, VEGFA, VIM, WASF1, WASF2, WASL, WIPF1
Column: 12891_2018_2260_MOESM4_ESM.xls-Table_S2-Unnamed_1; 12891_2018_2260_MOESM4_ESM.xls-Table_S4-Unnamed_1; 12891_2018_2260_MOESM3_ESM.xls-Table_S2-Unnamed_1; 12891_2018_2260_MOESM3_ESM.xls-Table_S4-Unnamed_1; 12891_2018_2260_MOESM2_ESM.xls-Table_S2-Unnamed_1; and 3 more

Paper: PMC6151186
